Paper: PMC8607722 (part 5 of 20)
Source: Rummagene, which extracts columns of genes from supplementary tables. Genes are given as human symbols even where the study used another organism, and not in the table's order.

Column: 40246_2021_368_MOESM3_ESM.xlsx-DE-ACC-Unnamed_10
Caption: We have used single-cell RNAseq data from **3**  Additional file 3. Supplementary Tables - 4, 10, 13, 14, 17, 18, 19
Genes (2335): AACS, AAGAB, AAK1, AASS, ABAT, ABCA10, ABCA2, ABCA5, ABCA8, ABCC5, ABCC8, ABCD2, ABHD2, ABI1, ABI2, ABL2, ABLIM1, ABR, ABRACL, ABTB3, ACACA, ACAP2, ACOT7, ACSL6, ACTL6B, ACTN1, ACTR10, ACTR2, ACTR3B, ACVR2A, ADAM11, ADAM22, ADAM23, ADAMTS14, ADAMTS19, ADAMTS4, ADARB1, ADAT2, ADCY1, ADCY2, ADCY6, ADCYAP1R1, ADGRA1, ADGRB1, ADGRB2, ADGRB3, ADGRL2, ADGRL3, ADGRV1, ADIPOR2, ADK, ADRA1A, AFAP1, AFDN, AFF3, AGAP2, AGBL4, AHCTF1, AHCYL1, AHI1, AHNAK2, AIF1L, AJAP1, AK6, AKAP11, AKAP12, AKAP13, AKAP5, AKAP8L, AKR1B1, AKT3, ALDH1L2, ALDH5A1, ALDOA, ALDOC, ALKBH6, AMER2, AMIGO1, AMPH, ANAPC4, ANKDD1A, ANKRD11, ANKRD13C, ANKRD18B, ANKRD24, ANKRD26, ANKRD29, ANKRD30B, ANKRD36, ANKRD36B, ANKRD36C, ANKRD50, ANKRD6, ANKS1A, ANLN, ANO3, ANO5, ANXA6, AP1G2, AP2A2, AP2M1, AP3B2, AP3M2, AP3S1, APBA2, APC, API5, APLP1, APLP2, APMAP, APOD, ARFGEF1, ARG2, ARHGAP1, ARHGAP12, ARHGAP18, ARHGAP20, ARHGAP23, ARHGAP24, ARHGAP26, ARHGAP29, ARHGAP32, ARHGAP44, ARHGAP5, ARHGDIG, ARHGEF11, ARHGEF12, ARHGEF17, ARHGEF28, ARHGEF3, ARHGEF4, ARHGEF9, ARID4A, ARK2C, ARL14EP, ARL15, ARL4C, ARL5A, ARL6, ARL6IP1, ARMC2, ARMC9, ARMCX1, ARMCX2, ARMCX4, ARMH4, ARNT2, ARPC2, ARPP19, ARPP21, ASAP1, ASCC3, ASNS, ASPA, ASPH, ASTN1, ASXL3, ATAD1, ATCAY, ATF2, ATF7IP2, ATL1, ATL2, ATP10B, ATP10D, ATP13A2, ATP1A1, ATP1A3, ATP1B1, ATP1B2, ATP1B3, ATP2A2, ATP2B1, ATP2B2, ATP2B3, ATP2B4, ATP2C1, ATP5F1A, ATP5F1B, ATP5IF1, ATP5MJ, ATP5PD, ATP5PO, ATP6AP2, ATP6V0A1, ATP6V1A, ATP6V1C1, ATP6V1G1, ATP6V1G2, ATP6V1H, ATP8A2, ATR, ATRNL1, ATRX, AVL9, AZIN1, B2M, B3GALNT1, B3GALT2, B3GLCT, B4GALNT1, B4GALNT4, B4GALT6, B4GAT1, BAALC, BABAM2, BAG4, BAIAP2, BAIAP3, BASP1, BAZ2A, BBS7, BCAN, BCAP29, BCAS1, BCL11A, BCL11B, BCLAF3, BDP1, BEND5, BEND6, BEST1, BEX1, BEX2, BEX3, BEX4, BEX5, BICD1, BICDL1, BLCAP, BMAL1, BMPR2, BMS1, BOD1L1, BOK, BRD1, BRD10, BRD4, BRINP1, BRINP2, BRINP3, BRK1, BSN, BTBD10, BTBD8, BTBD9, BTNL9, C10orf90, C11orf87, C14orf132, C1orf115, C1orf21, C21orf91, C2CD5, C2orf80, C8orf34, CA10, CA11, CA2, CABIN1, CABP1, CACNA1A, CACNA1B, CACNA1C, CACNA1D, CACNA1E, CACNA1G, CACNA1I, CACNA2D3, CACNB2, CACNB3, CACNB4, CACNG2, CACNG3, CACNG8, CADM3, CADPS, CADPS2, CALB1, CALY, CAMK1, CAMK1D, CAMK1G, CAMK2A, CAMK2B, CAMK2D, CAMK2G, CAMK4, CAMKK1, CAMKK2, CAMKV, CAMLG, CAMSAP1, CAMSAP2, CAP2, CAPN3, CAPRIN2, CAPS2, CAPZA2, CARMIL1, CARNS1, CASK, CBLN2, CBLN4, CBR1, CBX5, CCDC136, CCDC14, CCDC144A, CCDC148, CCDC171, CCDC181, CCDC186, CCDC28A, CCDC30, CCDC34, CCDC57, CCDC66, CCDC85A, CCDC91, CCDC92, CCDC93, CCK, CCN2, CCNC, CCND2, CCNH, CCNI, CCNT2, CCP110, CCPG1, CCSER1, CCT2, CCT6A, CCT8, CD200, CD22, CD2AP, CD59, CD9, CDC37L1, CDC42, CDC42EP1, CDC42EP3, CDC7, CDH10, CDH12, CDH13, CDH18, CDH19, CDH2, CDH7, CDH8, CDH9, CDHR3, CDK12, CDK14, CDK18, CDK5, CDK5R1, CDKL2, CDKL5, CDKN1C, CDKN2D, CDO1, CDS1, CEBPG, CEBPZ, CELF1, CELF2, CELF4, CELF5, CEMIP2, CENPC, CENPT, CEP112, CEP126, CEP15, CEP250, CEP290, CEP295, CEP43, CEP85L, CEP95, CERCAM, CERS2, CERS6, CFAP221, CFAP298, CFAP36, CFAP44, CFAP46, CFAP69, CFAP91, CGREF1, CHADL, CHCHD7, CHD3, CHD5, CHD7, CHD9, CHGA, CHL1, CHM, CHML, CHN1, CHPT1, CHRD, CHRM3, CHST1, CHST15, CIAO1, CIBAR1, CIP2A, CIT, CKAP5, CKMT1B, CLDN11, CLDN12, CLDND1, CLIC4, CLIP1, CLMN, CLSTN1, CLTB, CLVS2, CMAS, CMTM5, CMYA5, CNDP1, CNGB1, CNKSR2, CNNM1, CNP, CNR1, CNRIP1, CNST, CNTN1, CNTN2, CNTN3, CNTN4, CNTN5, CNTN6, CNTNAP1, CNTNAP2, CNTNAP4, CNTNAP5, COA6, COG1, COG6, COL11A1, COL12A1, COL19A1, COL21A1, COL24A1, COL25A1, COL4A5, COL5A2, COL5A3, COL6A1, COL9A1, COL9A2, COL9A3, COMMD7, COP1, COPRS, COPS9, CORO6, COX6C, COX7A2L, COX7C, COXFA4, CPE, CPEB3, CPLANE1, CPLX2, CPM, CPNE2, CPNE4, CPNE6, CPNE7, CPNE8, CPNE9, CPT1C, CRACDL, CREB5, CREBBP, CREG2, CRH, CRIM1, CRIP2, CRTAC1, CRYAB, CRYM, CSGALNACT1, CSMD1, CSMD2, CSMD3, CSPP1, CSRNP2, CSRNP3, CSRP1, CSTF2, CSTF3, CTDSPL, CTNNA2, CTNNA3, CTNNAL1, CTNND2, CTSA, CWC22, CWC25, CWC27, CX3CL1, CXCL14, CYB561, CYCS, CYFIP1, CYFIP2, CYP27A1, CYP2J2, CYP4X1, CYRIA, CYTH3, DAAM1, DAB2, DAP3, DAPK1, DBNDD2, DCAF5, DCAF6, DCLK1, DCLK2, DCX, DDAH1, DDR1, DDX10, DDX24, DDX25, DDX42, DDX51, DELE1, DENND1B, DENND5B, DENR, DGKA, DGKB, DGKE, DGKG, DGKH, DGKI, DGKZ, DHDDS, DHX36, DIAPH1, DIAPH2, DIPK1B, DIRAS2, DIS3, DKK3, DLGAP1, DLGAP2, DLX1, DMTN, DMXL2, DNAAF10, DNAAF11, DNAH14, DNAH6, DNAH7, DNAJB14, DNAJB2, DNAJC10, DNAL1, DNM1, DNTTIP2, DOC2A, DOCK1, DOCK10, DOCK5, DOCK7, DOK6, DOP1A, DOP1B, DPP10, DPP6, DPP8, DPY19L2, DPYSL3, DRC11, DRP2, DSCAM, DTNA, DTWD1, DYNC1H1, DYNC1I1, DYNC2H1, DYNC2I1, DYNC2LI1, DYNLT3, DZIP1, DZIP3, E2F3, ECE2, ECHDC2, EDIL3, EEF1AKMT2, EEIG2, EFCAB6, EFCAB7, EFHC1, EFHD1, EFHD2, EFNA1, EFNA5, EFNB2, EFNB3, EFR3A, EFR3B, EFS, EHBP1, EHD3, EHMT2, EIF1B, EIF3A, EIF4A2, ELAVL2, ELAVL4, ELMOD1, ELOC, ELOVL1, ELOVL4, ELP1, EML4, EML5, EML6, ENC1, ENO2, ENOSF1, ENPP2, ENPP5, ENSA, ENTPD3, ENTPD6, EP400, EPB41L2, EPB41L4B, EPB41L5, EPDR1, EPHA4, EPHA5, EPHA7, EPHB6, EPHX4, EPRS1, ERBB3, ERBIN, ERC1, ERC2, ERICH3, ERMN, ERO1A, ESYT2, ETS2, ETV1, ETV5, EVI2A, EVL, EXOC6, FA2H, FABP3, FABP7, FAM107A, FAM107B, FAM124A, FAM135A, FAM135B, FAM13A, FAM171B, FAM184A, FAM204A, FAM216A, FAM227A, FAM234B, FAM241B, FAM81A, FANCM, FARP1, FARSA, FARSB, FASTKD2, FAT3, FAXDC2, FBXL17, FBXL2, FBXO11, FBXO16, FBXO3, FBXO33, FBXO34, FBXO41, FBXO44, FBXW7, FDX2, FER, FERRY3, FEZ1, FGF12, FGF13, FGF14, FGF9, FGFR1, FGFR2, FHL1, FIG4, FIGNL1, FKBP1B, FKBP3, FLOT1, FLRT2, FLRT3, FMN2, FMNL2, FNBP1, FNBP1L, FNDC5, FOCAD, FOLH1, FOXG1, FOXN2, FOXP1, FRAS1, FRMD4A, FRMD4B, FRMPD4, FRRS1L, FRY, FRYL, FSIP1, FSTL5, FUT9, FXYD6, FYRD1, FZD3, G3BP2, GAB1, GABBR1, GABBR2, GABRA1, GABRA2, GABRA3, GABRA4, GABRA5, GABRB1, GABRB2, GABRB3, GABRD, GABRG1, GABRG2, GABRG3, GAD1, GAD2, GAL3ST1, GALNT11, GALNT16, GALNT17, GALNT18, GALNT6, GAP43, GART, GATM, GCC2, GDA, GDAP1, GGA2, GGCT, GGH, GIT2, GJB1, GLCCI1, GLDN, GLIPR1, GLMN, GLRB, GLRX, GLS, GLS2, GLTP, GLUL, GMFB, GNAL, GNB4, GNB5, GNG2, GNG3, GNG4, GNL1, GNPDA2, GNPTAB, GOLGA4, GOLGA6L9, GOLGA7B, GOLGA8A, GOLGA8B, GOLGB1, GOLM1, GON4L, GOT1, GPAT2, GPATCH2, GPATCH2L, GPC1, GPC6, GPCPD1, GPHN, GPLD1, GPM6A, GPM6B, GPR12, GPR155, GPR158, GPR162, GPR176, GPR22, GPR37, GPR85, GPRASP1, GPRC5B, GRAMD1B, GRAMD1C, GRB14, GRHL1, GRIA1, GRIA2, GRIA3, GRIA4, GRID2, GRIK1, GRIK2, GRIK3, GRIN1, GRIN2A, GRIN2B, GRIN3A, GRIP1, GRIP2, GRIPAP1, GRK3, GRM1, GRM5, GRM7, GRSF1, GSDME, GSE1, GSK3B, GSN, GSS, GSTA4, GSTM3, GUCY1A1, GUCY1A2, GUCY1B1, GUF1, GULP1, H4C3, HACE1, HACL1, HAPLN2, HARS1, HCN1, HDAC2, HDAC8, HDDC2, HECTD2, HECW1, HELZ, HERC6, HEXB, HHATL, HHIP, HIGD1A, HIP1, HIPK2, HIVEP1, HIVEP3, HK1, HLF, HLTF, HMGCLL1, HMGCR, HMGXB3, HOMER1, HOOK1, HOOK2, HOPX, HPCAL4, HPRT1, HRH2, HS6ST3, HSD11B1L, HSF4, HSPA12A, HSPA13, HSPA2, HSPA4L, HSPA8, HSPD1, HSPH1, HTR2A, HTRA1, HYCC2, HYDIN, ICA1, ICA1L, ICE1, ID2, IDH1, IDH3A, IDS, IFT38, IFT54, IFT57, IFT81, IGF1, IGL, IGSF9B, INA, ING3, ING5, INPP4A, INPP4B, INPP5F, INSIG2, INTS10, IPCEF1, IQCB1, IQCE, IQSEC3, IRAG2, ISCU, ITFG1, ITGA2, ITGB1BP1, ITM2A, ITM2C, ITPR1, ITPR2, ITSN1, JADE1, JAG2, JAK1, JAK2, JAKMIP1, JAKMIP2, JAM3, JARID2, JMJD1C, JMY, JPH1, JPH3, JPH4, JPT1, KALRN, KAT6B, KCNA1, KCNA2, KCNA3, KCNA6, KCNAB1, KCNAB2, KCNB1, KCNC1, KCNC2, KCND2, KCNH3, KCNH7, KCNH8, KCNIP1, KCNIP2, KCNIP4, KCNJ10, KCNJ2, KCNJ3, KCNJ6, KCNMA1, KCNMB2, KCNN2, KCNQ2, KCNQ3, KCNQ5, KCNT1, KCNT2, KCTD12, KCTD15, KCTD16, KDM1A, KHDRBS2, KHDRBS3, KIAA0319, KIAA0513, KIAA0753, KIAA0825, KIAA1217, KIAA1549, KIAA1549L, KIAA1755, KIF13B, KIF1A, KIF21A, KIF21B, KIF3A, KIF3B, KIF3C, KIFAP3, KIFC2, KITLG, KLC1, KLF12, KLF6, KLHDC3, KLHL5, KLK6, KNDC1, KRAS, KRT222, KSR2, L1CAM, LAMB1, LAMP2, LAMP5, LAMTOR3, LANCL1, LARGE1, LARP1B, LARP6, LDB2, LDB3, LEO1, LGALS3BP, LGI1, LGI2, LGI3, LGI4, LHPP, LIN7A, LINGO1, LINGO2, LITAF, LMBR1, LMBRD2, LMLN, LMO3, LMO4, LMO7, LMTK1, LMTK2, LNPK, LONP2, LONRF2, LPAR1, LPCAT1, LPCAT4, LPIN1, LPIN2, LRATD1, LRBA, LRCH1, LRFN5, LRIF1, LRP1, LRP1B, LRP2, LRP8, LRRC2, LRRC28, LRRC37A3, LRRC37B, LRRC40, LRRC49, LRRC4C, LRRC63, LRRC7, LRRFIP1, LRRIQ1, LRRK2, LRRN1, LRRN3, LRRTM1, LRRTM2, LRRTM4, LSAMP, LSM11, LSM3, LUZP1, LUZP2, LY6H, LYST, LZTFL1, LZTS3, MACIR, MACROD2, MADD, MAF, MAG, MAGED1, MAGI2, MAGI3, MAL, MAL2, MAN1A1, MAN1A2, MAN1C1, MAN2A1, MAOB, MAP1A, MAP1B, MAP1LC3A, MAP1LC3B, MAP2, MAP2K1, MAP2K4, MAP3K13, MAP3K4, MAP3K5, MAP3K9, MAP4K3, MAP4K4, MAP4K5, MAP6, MAP6D1, MAP7, MAP7D2, MAPK1, MAPK10, MAPK11, MARCKS, MARCKSL1, MARK1, MAST1, MAST4, MATCAP1, MBD4, MBP, MCAM, MCCC2, MCF2, MCTP1, MDGA2, MDH1, ME1, ME3, MED12L, MED13L, MED6, MEF2A, MEF2C, MEGF10, MEIS3, MEST, METTL9, MGAT4C, MGAT5B, MGLL, MIA2, MIA3, MICAL1, MICAL2, MICOS10, MICU1, MICU2, MICU3, MID1IP1, MINDY3, MIPOL1, MIS18BP1, MKKS, MKNK1, MLIP, MLLT11, MLXIPL, MMD, MMP16, MMP17, MNAT1, MNS1, MOAP1, MOB1B, MOBP, MOCS2, MOG, MOK, MORF4L2, MPHOSPH8, MPHOSPH9, MPPED1, MPPED2, MRAP2, MRAS, MRPS21, MRPS6, MRTFB, MSH2, MSI2, MSRA, MT-CO1, MT-CO2, MT-CO3, MT-CYB, MT-ND1, MT-ND2, MTA3, MTCL3, MTF2, MTNAP1, MTR, MTRFR, MTUS1, MTUS2, MYCBP2, MYEF2, MYH10, MYL6B, MYO1B, MYO9A, MYRF, MYRIP, MYT1L, MZT1, N4BP2, NAALAD2, NAE1, NAGPA, NAP1L1, NAP1L2, NAP1L3, NAP1L5, NAPB, NARS1, NAT10, NAV2, NAV3, NBAS, NBEA, NBN, NCAN, NCDN, NCEH1, NCKAP1, NCKAP5, NCOR1, NCR3LG1, NDFIP1, NDFIP2, NDRG1, NDRG2, NDRG3, NDRG4, NDST3, NDUFA1, NDUFA12, NDUFA5, NDUFAF7, NDUFB1, NDUFB8, NEBL, NECAB2, NEDD4L, NEDD8, NEFL, NEFM, NEGR1, NEIL1, NEK10, NEK3, NELL1, NELL2, NENF, NETO1, NETO2, NEUROD6, NEXMIF, NFAT5, NFIB, NGEF, NICOL1, NIN, NINJ2, NIPAL2, NIPSNAP3A, NIPSNAP3B, NISCH, NIT2, NKIRAS1, NKRF, NKX2-2, NKX6-2, NLGN4X, NME1, NME4, NME5, NMNAT2, NMT2, NNAT, NNT, NOL10, NOL4, NOLC1, NOP58, NOS1AP, NOXA1, NPAS2, NPC1, NPDC1, NPIPA1, NPM2, NPR2, NPTN, NPTX1, NPTX2, NPTXR, NPY1R, NR2F1, NR3C2, NRCAM, NREP, NRG3, NRIP3, NRP1, NRSN1, NRXN1, NSD2, NSD3, NSF, NSG1, NSG2, NT5C3B, NT5DC1, NT5DC3, NTN4, NTNG1, NTRK2, NTRK3, NUCB2, NUP160, NWD2, NXPH1, NYAP2, OBSL1, OCIAD2, ODF2L, ODR4, OGA, OGDHL, OGFRL1, OGT, OLFM1, OLFM3, OLIG1, OLIG2, OPALIN, OPCML, OPHN1, OPRM1, OPTN, ORC3, OSBPL3, OSBPL6, OSBPL8, OTOGL, OTUD3, OXCT1, OXNAD1, OXR1, PACSIN1, PADI2, PAK1, PAK3, PAK5, PALLD, PAM, PAQR3, PAQR8, PARM1, PARP2, PARP8, PAWR, PCDH10, PCDH11X, PCDH15, PCDH17, PCDH19, PCDH20, PCDH7, PCDH8, PCDH9, PCID2, PCLO, PCNT, PCNX2, PCP4, PCP4L1, PCSK1, PCSK2, PCSK6, PCYOX1L, PDCD11, PDE10A, PDE1C, PDE2A, PDE3B, PDE4A, PDE4D, PDE4DIP, PDE6B, PDE8A, PDE8B, PDGFRB, PDIA2, PDK1, PDK3, PDP1, PDS5B, PDXK, PDXP, PDZD2, PDZRN4, PEG3, PEX3, PFKM, PFN2, PGAP1, PGAP4, PGK1, PGM2L1, PGP, PHACTR1, PHACTR2, PHAX, PHF20L1, PHF3, PHLDA1, PHLDB1, PHLDB2, PHLPP1, PHLPP2, PHTF1, PHTF2, PI16, PI4KA, PIANP, PIAS1, PIAS2, PIBF1, PIEZO2, PIGZ, PIK3C2A, PIK3R1, PIP4K2A, PIP5K1B, PIP5K1C, PITPNA, PITPNC1, PITPNM3, PJA2, PKD1, PKIA, PKM, PLAAT3, PLAGL1, PLCB1, PLCB4, PLCH1, PLCL2, PLCXD3, PLD3, PLEC, PLEKHA5, PLEKHA6, PLEKHB1, PLEKHG3, PLEKHH1, PLK2, PLLP, PLOD2, PLP1, PLPP2, PLPPR4, PLPPR5, PLXDC1, PLXNA1, PLXNA2, PLXNA4, PLXNB1, PLXNB2, PLXNB3, PLXNC1, PMP22, PMS1, PNISR, PNMA2, PNMA3, PNMA8A, PNN, PNOC, PODXL2, POLB, POLR2K, POLR3F, POM121C, POMT1, PON2, POU2F2, POU6F2, PPARGC1A, PPAT, PPFIA2, PPFIA4, PPHLN1, PPID, PPIG, PPIL4, PPIP5K1, PPIP5K2, PPM1A, PPM1K, PPM1L, PPME1, PPP1R12A, PPP1R13B, PPP1R14A, PPP3CA, PPP3CB, PPP4R4, PPT1, PREPL, PREX1, PRICKLE2, PRKAA2, PRKAG2, PRKAR2B, PRKCA, PRKCB, PRKCE, PRKCG, PRKCI, PRMT8, PRPF8, PRR14L, PRRC2B, PRRG1, PRRT2, PRXL2A, PSAT1, PSEN1, PSIP1, PSMA1, PSMA6, PSMC3, PSMD1, PSMD12, PSME2, PTBP3, PTCHD1, PTCHD4, PTDSS1, PTEN, PTER, PTGDS, PTK2B, PTMA, PTPN11, PTPN2, PTPN20, PTPN4, PTPN5, PTPRA, PTPRB, PTPRG, PTPRM, PTPRN, PTPRN2, PTPRO, PTPRR, PTPRZ1, PUM3, PURG, PUS7, PUS7L, PVR, PXDN, PXK, PXYLP1, QDPR, QKI, QPCT, R3HDM1, R3HDM2, RAB11A, RAB15, RAB18, RAB24, RAB26, RAB27B, RAB3B, RAB3C, RAB3GAP1, RAB6B, RAB9B, RAD18, RAD50, RALGAPA2, RALGPS2, RALYL, RAN, RANBP17, RANBP2, RANBP6, RANBP9, RAP1GAP, RAP1GAP2, RAPGEF2, RAPGEF3, RAPGEF4, RAPGEFL1, RAPH1, RARS1, RARS2, RASA1, RASA2, RASAL2, RASGEF1A, RASGRP1, RASSF2, RAVER2, RB1CC1, RBFOX1, RBFOX2, RBL2, RBM4, RBM41, RBM6, RBMS1, RBP4, RCN2, REEP1, REEP2, REEP5, REPS1, REV3L, REX1BD, RFK, RFTN2, RFX3, RFX7, RGCC, RGMB, RGS12, RGS2, RGS4, RGS6, RGS7, RGS7BP, RHBDD2, RHBDL1, RHEB, RHOG, RHOT1, RHOU, RHPN1, RIC3, RIMBP2, RIMKLB, RIMS1, RIMS2, RIMS3, RIOK1, RIPOR1, RIPOR2, RLF, RNASE1, RNASET2, RND3, RNF111, RNF112, RNF130, RNF145, RNF150, RNF175, RNF180, RNF19A, RNF207, RNF220, RNF24, RNF6, RNF8, RNFT1, RNFT2, RNGTT, RNPC3, ROBO2, ROCK1, ROCK2, RPAP3, RPGRIP1L, RPH3A, RPL14, RPL15, RPL19, RPL21, RPL23, RPL24, RPL26, RPL31, RPL32, RPL34, RPL35, RPL37A, RPL5, RPL7, RPL7A, RPL7L1, RPS18, RPS19, RPS20, RPS21, RPS24, RPS27, RPS27A, RPS29, RPS3A, RPS6, RPS6KA3, RPS6KA6, RPS6KC1, RPS6KL1, RPS8, RRP15, RSF1, RTF1, RTKN, RTN1, RUBCN, RUFY3, RUNDC3A, RUNDC3B, RUNX1T1, RUSC1, RWDD2A, RXFP1, RYR1, RYR2, RYR3, S100B, S1PR5, SAMTOR, SARAF, SAT1, SAT2, SATB1, SATB2, SAXO6, SBF2, SBNO1, SCAI, SCAMP1, SCAMP5, SCAPER, SCD, SCD5, SCFD1, SCG2, SCG3, SCG5, SCLT1, SCN1A, SCN2A, SCN2B, SCN3A, SCN3B, SCN8A, SCN9A, SCPEP1, SDCBP, SDHA, SEC24D, SEC31A, SEL1L3, SELENOP, SEMA3A, SEMA3B, SEMA3E, SEMA4A, SEMA4D, SEMA4F, SEMA5B, SEMA6A, SERGEF, SERINC5, SERP1, SERP2, SERPINE2, SERPINI1, SERTM1, SESN3, SETBP1, SEZ6, SEZ6L, SEZ6L2, SFMBT2, SFXN5, SGIP1, SGSM1, SGSM2, SGSM3, SGTB, SH2D5, SH3BGRL2, SH3TC2, SHANK2, SHC3, SHC4, SHFL, SHISA9, SHROOM1, SHROOM4, SHTN1, SIDT1, SIMC1, SIPA1L1, SIPA1L2, SKAP2, SLAIN1, SLC12A2, SLC12A5, SLC12A8, SLC15A2, SLC16A14, SLC16A7, SLC17A7, SLC18B1, SLC1A1, SLC22A17, SLC24A2, SLC24A3, SLC24A4, SLC25A12, SLC25A13, SLC25A14, SLC25A26, SLC25A3, SLC25A37, SLC26A4, SLC29A1, SLC2A13, SLC2A3, SLC31A2, SLC35A1, SLC35D2, SLC35F1, SLC35F3, SLC35G2, SLC36A4, SLC37A3, SLC38A1, SLC38A6, SLC39A10, SLC3A2, SLC41A2, SLC41A3, SLC44A1, SLC44A5, SLC45A3, SLC48A1, SLC4A10, SLC4A3, SLC4A4, SLC4A7, SLC5A11, SLC5A3, SLC60A1, SLC6A15, SLC75A1, SLC7A1, SLC7A6, SLC8A1, SLC8A2, SLC9A6, SLC9A7, SLC9B2, SLCO1A2, SLCO3A1, SLF1, SLIRP, SLIT1, SLIT2, SLIT3, SLITRK4, SLITRK5, SLU7, SMAD3, SMARCA1, SMARCA2, SMARCA4, SMARCC2, SMARCD3, SMCHD1, SMIM17, SMIM43, SMYD2, SNAP25, SNAP91, SNCA, SNCB, SNPH, SNRNP200, SNRNP27, SNTB2, SNTG1, SNU13, SNX10, SNX14, SNX2, SNX3, SNX32, SNX7, SOHLH1, SORBS1, SORBS2, SORCS1, SORCS3, SORL1, SORT1, SOX10, SOX5, SOX8, SPARC, SPARCL1, SPATA13, SPATA20, SPATA6L, SPATA7, SPATS2, SPEF2, SPEG, SPHKAP, SPIDR, SPIN3, SPINT2, SPOCK2, SPP1, SPRED1, SPRED2, SPRY4, SPTAN1, SPTBN4, SREBF1, SRGAP2, SRGAP3, SRI, SRP9, SRPK1, SRRM3, SRRM4, SRSF5, SSB, SSBP4, SSH1, SSTR2, SSX2IP, ST18, ST6GAL2, ST6GALNAC5, ST8SIA1, ST8SIA3, ST8SIA4, STAMBPL1, STARD4, STAU2, STEAP2, STK24, STK36, STK38L, STK4, STMN2, STMN3, STRBP, STX1A, STX2, STX3, STXBP1, STXBP5, STXBP5L, SUB1, SUGP2, SULF1, SULF2, SUMO1, SUMO2, SUN1, SUN2, SUPT20H, SUPT3H, SUPV3L1, SUSD4, SV2A, SV2B, SVIP, SVOP, SYBU, SYCE1, SYN1, SYN2, SYNE1, SYNGR1, SYNGR2, SYNGR3, SYNJ1, SYNJ2, SYNJ2BP, SYNPO2, SYNPR, SYP, SYT1, SYT13, SYT14, SYT16, SYT17, SYT4, SYT5, SYT7, SYTL2, TAB3, TACC2, TAF1D, TAF9, TAFA1, TAFA2, TAGLN3, TAOK3, TARBP1, TASOR2, TASP1, TAX1BP1, TBC1D1, TBC1D19, TBC1D24, TBC1D30, TBC1D31, TBC1D4, TCEAL1, TCEAL2, TCEAL5, TCEAL6, TCERG1, TDRP, TEAD1, TENM1, TENM2, TENM3, TENM4, TESPA1, TF, TFRC, TGS1, THBS2, THOC7, THRB, THSD7A, THY1, THYN1, TIMM17A, TIMM23, TJAP1, TLE2, TLK1, TLN2, TM2D3, TM6SF1, TMC6, TMEM106C, TMEM108, TMEM123, TMEM125, TMEM130, TMEM132B, TMEM144, TMEM14A, TMEM151B, TMEM165, TMEM167A, TMEM170B, TMEM178A, TMEM178B, TMEM196, TMEM205, TMEM232, TMEM235, TMEM245, TMEM25, TMEM35A, TMEM43, TMEM47, TMEM59L, TMEM63A, TMEM67, TMEM98, TMOD2, TMSB10, TMTC1, TMTC4, TMX3, TMX4, TNFRSF25, TNKS2, TNRC6A, TOMM20, TOMM5, TOMM70, TOP1, TOP2B, TP53BP1, TP53TG5, TPD52L1, TPM1, TPM3, TPPP3, TPT1, TRAF5, TRAF6, TRAK1, TRAK2, TRANK1, TRAPPC6B, TRERF1, TRHDE, TRIB2, TRIM2, TRIM36, TRIM37, TRIM59, TRIM9, TRIO, TRMT11, TRMT9B, TRPM2, TRPM3, TSC1, TSC22D1, TSC22D4, TSHZ2, TSPAN13, TSPAN15, TSPAN3, TSPAN7, TSPOAP1, TSPYL1, TSPYL2, TTC14, TTC19, TTC21B, TTC3, TTC5, TTC8, TTC9B, TTLL7, TTN, TTYH1, TTYH2, TUBA1A, TUBA1B, TUBA4A, TUBB3, TUBB4A, TUBG2, TUBGCP5, TUSC3, TUT4, TXLNG, TXNRD1, UBASH3B, UBE2B, UBE2K, UBE2T, UBE2V2, UBE2W, UBE3A, UBR1, UCHL1, UCHL3, UCHL5, UGCG, UGP2, UGT8, UHMK1, UIMC1, ULK3, UNC13A, UNC13B, UNC13C, UNC45A, UNC5A, UNC5B, UNC5D, UNC79, UNC80, UPP1, UQCR10, UQCRB, UQCRC2, UQCRH, URGCP, USP11, USP15, USP24, USP25, USP28, USP33, USP45, USP46, USP53, USP8, USP9Y, UTRN, VAMP2, VAT1L, VCF1, VCL, VEGFA, VEZT, VIPR1, VPS13A, VPS35, VPS36, VPS41, VPS45, VPS53, VPS9D1, VRK1, VSNL1, VSTM2A, VTI1A, VWA1, VWA3A, VWA5A, VWA5B2, VWC2L, WASF3, WDR12, WDR17, WDR19, WDR36, WDR46, WDR47, WLS, WNK2, WNT10B, WSCD2, WWC2, XKR4, XKR6, XPOT, XYLT1, YIPF5, YLPM1, YTHDC2, YWHAG, YWHAZ, ZBBX, ZBTB20, ZBTB21, ZBTB41, ZC2HC1A, ZC3H13, ZC3H14, ZC3H15, ZCCHC14, ZCCHC17, ZCCHC24, ZDBF2, ZDHHC17, ZDHHC21, ZDHHC23, ZDHHC6, ZDHHC9, ZEB1, ZEB2, ZFAND1, ZFP28, ZFR2, ZFYVE16, ZFYVE28, ZFYVE9, ZMAT3, ZMAT4, ZMYM3, ZNF106, ZNF117, ZNF138, ZNF195, ZNF248, ZNF25, ZNF273, ZNF292, ZNF331, ZNF334, ZNF33B, ZNF354A, ZNF382, ZNF385B, ZNF385D, ZNF420, ZNF441, ZNF449, ZNF483, ZNF484, ZNF493, ZNF518B, ZNF519, ZNF528, ZNF536, ZNF540, ZNF550, ZNF573, ZNF605, ZNF641, ZNF667, ZNF711, ZNF780B, ZNF804A, ZNF827, ZNF883, ZNF91, ZNG1E, ZRANB2, ZYG11B

Column: 40246_2021_368_MOESM3_ESM.xlsx-DE-ACC-Unnamed_11
Caption: We have used single-cell RNAseq data from **3**  Additional file 3. Supplementary Tables - 4, 10, 13, 14, 17, 18, 19
Genes (469): ABCB1, ABCC9, ABTB3, ACTN1, ACTN2, ADAM10, ADAM11, ADAM23, ADARB2, ADCY1, ADTRP, AFAP1, AFDN, AFF3, AGTPBP1, AK5, ALCAM, ALDH3A2, AMY2B, ANKRD18A, ANKRD30B, ANKRD36, ANKRD36B, ANKRD44, ANKRD62, ANKS1B, ANO3, AP1G2, ARFGEF3, ARHGAP29, ARL4C, ARPP19, ARPP21, ASAP2, ASIC2, ASXL2, ATP1B2, ATP2B1, ATP2B2, ATP2B4, ATP5F1E, B3GALT2, B3GLCT, B4GALT6, BAIAP2, BCL11A, BCL11B, BCL6, BIRC3, BMPER, C11orf87, C14orf132, CACNA1E, CADPS, CADPS2, CALB1, CAMK2G, CAP2, CAV1, CCDC85A, CCK, CCND2, CCSER1, CD47, CD63, CDH11, CDH18, CDH6, CDH9, CDHR3, CDK17, CDK6, CDKL2, CDS2, CELF2, CEMIP2, CEP162, CES4A, CHN1, CHST15, CLCN4, CLK4, CLSTN2, CNTN1, CNTN4, CNTNAP2, CNTNAP3, CNTNAP5, COL24A1, COL5A2, CPE, CPNE8, CPSF6, CREG2, CRYBG3, CRYM, CSGALNACT1, CSMD1, CSRNP2, CSRNP3, CSRP2, CTNNA2, CTNNAL1, CXCL14, CYP4X1, CYRIA, DCLK1, DENND11, DGKG, DIP2A, DIRAS2, DKK3, DLC1, DLG1, DLX1, DOCK10, DOCK9, DOP1B, DPP10, DPP6, DPY19L1, ECE2, ECPAS, EFHD2, EFNA5, EFNB3, EFR3A, EFR3B, ELMOD1, EMB, ENC1, ENPP4, EPB41L2, EPB41L3, EPHA4, EPHA5, ERBB4, ESYT2, FAM107A, FAM171B, FASTKD2, FBLN5, FBXW7, FEZF2, FILIP1, FILIP1L, FNBP1L, FOXP2, FTH1, FZD3, GABRA3, GAD1, GAD2, GALNT16, GALNT18, GARNL3, GDA, GFPT2, GNAL, GNAQ, GNPTAB, GOLGA8B, GPR155, GPX4, GRIA3, GRIA4, GRIK1, GRIK3, GRM1, GRM3, GRM4, GRM7, GUCY1A2, GULP1, HECTD2, HLF, HPCAL1, HS3ST2, HS3ST4, HSPA12A, HTR2A, HTRA1, IGF1, IL7, ILDR2, IMPA1, INPP4A, IPCEF1, ITGB8, JAM3, JPH1, KALRN, KCNA1, KCNA3, KCNC2, KCNH3, KCNH5, KCNH7, KCNJ6, KCNK1, KCNMA1, KCNMB4, KCNT2, KHDRBS3, KIAA0513, KIAA0930, KIAA1217, KITLG, KLHL2, KLHL3, KSR2, LAMB1, LDB2, LMF1, LMO7, LRP1B, LRP8, LRRTM2, MAF, MAP2K1, MAP3K2, MAP3K8, MAP4K3, MAST3, MBNL2, MBOAT2, MC4R, MCC, MDGA2, MEGF11, MEIS2, MEIS3, MICAL2, MMD, MMP16, MMP17, MNS1, MOSMO, NAB1, NAPEPLD, NCALD, NDFIP2, NECAB1, NECAB2, NEDD4L, NEGR1, NELL2, NEUROD6, NFASC, NFIB, NGEF, NIPAL2, NLGN4Y, NOS1AP, NPTX1, NPTXR, NPY1R, NR2F1, NR3C1, NRCAM, NRIP1, NRP1, NRSN1, NTM, NTN4, NTNG1, NXPH1, OLFM3, OPCML, OPRM1, PAK5, PAM, PAQR3, PBX1, PCDH10, PCDH17, PCDH7, PCDH8, PCDH9, PCNX1, PDE1A, PDE2A, PDE8B, PDS5B, PDZD2, PEX5L, PFN2, PGAP1, PHACTR1, PIP5K1B, PKD1, PLEKHA1, PLEKHA5, PLS3, PLXNA1, PPFIBP1, PPP3CA, PPP4R4, PRICKLE1, PRKAA2, PRKAG2, PRKCB, PSRC1, PTCHD1, PTCHD4, PTER, PTGDS, PTK2, PTPN4, PTPRD, PTPRK, PTPRO, PXDN, RAB15, RAB26, RAB3C, RALYL, RAP1GAP, RAPGEF4, RAPGEF6, RASA2, RASGRP1, RASL10A, RETREG1, RGS12, RGS4, RGS6, RGS9, RIMS2, RIPOR1, ROCK2, RPS6KA2, RXFP1, RYR2, RYR3, S100PBP, SCAI, SCARA3, SCG2, SCN3A, SCN3B, SEC16A, SEC24D, SEL1L3, SEMA3A, SEMA3E, SEMA4A, SEMA5A, SEMA5B, SGSM1, SH2D1B, SH3GL2, SIRPA, SLC17A7, SLC18B1, SLC24A2, SLC24A3, SLC24A4, SLC25A27, SLC26A4, SLC35F1, SLC35F3, SLC44A5, SLC4A3, SLC6A1, SLC6A15, SLC7A14, SLC8A1, SLIT1, SLITRK5, SNAP25, SNCA, SNTB2, SORBS2, SORCS1, SORL1, SORT1, SOS1, SOSTDC1, SOX2, SOX6, SPARC, SPARCL1, SPATS2L, SPOCK3, SPRY2, SRGAP1, SRGAP3, SRPK1, SRRM4, SSTR2, ST6GAL2, ST8SIA4, STARD13, STK38, STX1A, STXBP1, STXBP5, STXBP5L, SULF1, SUN1, SV2B, SYNJ2, SYNPO2, SYT17, SYT6, SYT7, SYTL2, TAFA1, TAFA2, TANC2, TBR1, TC2N, TENM1, TENM2, THEMIS2, THSD7A, TIMP2, TLE2, TLE4, TLK1, TMEFF2, TMEM178A, TMEM178B, TMEM196, TMEM59L, TNFRSF21, TNPO1, TOX, TRHDE, TRIM22, TRIM9, TRMT9B, TRPM3, TTC21B, TUSC3, UHMK1, ULK3, UNC13B, UNC5D, UNC80, USP31, USP9Y, UTRN, VCF1, VIPR1, VPS13A, VPS41, VSNL1, VSTM2A, VSTM2B, VWA3A, WASF1, WSCD2, XKR8, ZC2HC1A, ZDHHC23, ZFPM2, ZNF385B, ZNF391, ZNF519, ZNF529, ZNF536, ZNF546, ZNF608, ZNF704, ZNF780B, ZNF883, ZYX
